Paper: PMC4580411
Gene lists read by software from the paper's tables and supplementary files (Rummagene). Names were converted to human gene symbols, whatever the organism studied; row order is not kept.

Column: pone.0138390.s005.docx-0-Gene
Caption: used to perform RT-PCR following the manufacturer’s instructions. Primer sequences used were shown in **S2 Table**  The primers used in RT-PCR.(DOCX)  Click here for additional data file
Genes (11): ATG10 ATG12 ATG13 ATG14 ATG16L1 ATG16L2 ATG3 ATG5 ATG7 MAP1LC3B WIPI1
